Paper: PMC10014847
Source: Rummagene, which extracts columns of genes from supplementary tables. Genes are given as human symbols even where the study used another organism, and not in the table's order.

Column: 41413_2023_Article_250.nxml--Gene
Caption: correct process of osteoclast differentiation, we performed RNA sequencing on RNA extracted from wild-type RAW**2**  Information of 16 differential expressed osteoclastic genes associated with the loss of Zfp687 geneTSPAN710,20MSLNDOK7SLC4A3AEBP1CPE21VEGFC22,23GGT124,25NrgnAQP9CA6CTHANO7C22orf23NUPR1PDCD1
Genes (11): CA6 AQP9 SLC4A3 MSLN DOK7 AEBP1 C22orf23 ANO7 NUPR1 PDCD1 CTH
